Paper: PMC12427318
Gene lists read by software from the paper's tables and supplementary files (Rummagene). Names were converted to human gene symbols, whatever the organism studied; row order is not kept.

Column: animals-15-02564.nxml-Table_2-Official_Symbol
Genes (5): GAPDH, CAT, LDHB, HEPH, TFRC
